Paper: PMC11087105
Gene lists read by software from the paper's tables and supplementary files (Rummagene). Names were converted to human gene symbols, whatever the organism studied; row order is not kept.

Column: aging-16-205752-s002.pdf-2-Unnamed_1
Genes (25): CD19 CD8B CCR7 CCR8 IL13 GATA3 GZMB CD79A STAT6 CD8A IL10 STAT5B STAT1 STAT5A VSIG4 CD86 MS4A4A STAT4 CCL2 LAG3 FOXP3 CTLA4 CD163 IRF5 CD68

Column: aging-16-205752-s002.pdf-3-Electrostatic_interaction_4Å
Genes (24): LMNB1 KNSTRN UBE2C MCM2 MYBL2 ECT2 INCENP ESPL1 SKA3 E2F1 GPSM2 ORC1 SPC25 SGO2 IQGAP3 RUMY2 CENPN TROAP NEIL3 MCM10 CDCA3 SMC4 OIP5 CDC25A

Column: aging-16-205752-s002.pdf-3-Unnamed_0
Genes (25): RUMY1 CDC45 PTTG1 PRC1 SUV39H2 CDKN3 ARHGAP11A UBE2T RAD54L MAD2L1 PLK4 TUBB ANLN RAD51 CHEK1 CDC25C CKS1B HMMR WDHD1 MTFR2 SKP2 MCM6 GMPS KNL1 GAS2L3
